Paper: PMC11432008
Gene lists read by software from the paper's tables and supplementary files (Rummagene). Names were converted to human gene symbols, whatever the organism studied; row order is not kept.

Column: ijms-25-10183.nxml-Table_2-Sample
Genes (17): BCORL1, BRD4, CHD1, DNM2, EPHA3, ERBB4, H1-3, H2BC17, MAP3K14, MST1R, NFKBIZ, RAD51D, RUNX1, SPEN, SYNE1, TP53, ZNF703

Column: ijms-25-10183.nxml-Table_2-Unnamed_4
Genes (13): BCORL1, BRCA2, BRD4, DNM2, EPHA3, ERBB4, H1-3, H2BC17, NFKBIZ, RAD51D, RUNX1, ZFHX4, ZNF703
